Paper: PMC9775486
Source: Rummagene, which extracts columns of genes from supplementary tables. Genes are given as human symbols even where the study used another organism, and not in the table's order.

Column: biomedicines-10-03288.nxml--Unnamed_1
Caption: only preclinical evidence, not considering disease-specificity or type of alteration: ERCC2, PTCH1 and EGFR (**Table 1**)  Biomarkers with statistically significant association to outcomes in multivariate analysis, OncoKB data and currently ongoing trials (clinicaltrials.gov identifier)Beta-caroteneLuteinCirculating tumor cells (CTCs)CTCsCTLA4Epigenetic Age Acceleration (EAA; end of RT)EAA (end of RT)EAA (pre-RT)EAA (6 mo. post-RT)EAA (12 mo. post-RT)ERCC1ERCC2TNFTP53XRCC1FANCCPTCH1TILMIR15AATG12SLC3A2CXCR4DNMT1EGFRGLI2IL6NME1p-STAT3PTENSERPINE1CYFRA 21-1CXCL8VEGFA15-gene hypoxia signature
Genes (21): SERPINE1, IL6, NME1, PTCH1, VEGFA, TNF, XRCC1, TLR1, FANCC, GLI2, CXCR4, CTLA4, SLC3A2, ERCC2, EGFR, TP53, PTEN, ATG12, CXCL8, ERCC1, DNMT1
